Source: Rummagene, which extracts columns of genes from supplementary tables. Genes are given as human symbols even where the study used another organism, and not in the table's order.

Genes (5): GAPDH IBSP MAP2K6 SPP1 TAB1
Column: 13287_2020_Article_2056.nxml--Gene
Caption: Total RNA was isolated at **1**  Primers sequences for qRT-PCROPNBSPRunx2TAB1MKK6P38GAPDH

Paper: PMC7731475
